Paper: PMC11098737 (part 2 of 2)
Gene lists read by software from the paper's tables and supplementary files (Rummagene). Names were converted to human gene symbols, whatever the organism studied; row order is not kept.

Column: 41556_2024_1403_MOESM3_ESM.xlsx-Suppl_Table_9-Unnamed_1
Genes (160): GCSH RPS29 FTL RPL28 RPL6 SLC7A8 RPS21 RPS27A ICAM2 NSA2 RPL7 SPOCK3 RPL30 RPL12 LDHA DDC FCER1G RPL14 RPL39 IFITM3 RPL41 RPL5 EIF1 NAP1L1 RPS13 RPS8 NR2F2 RPL3 MMP2 RPS18 ICAM1 RPS24 RPS16 RPS23 BTF3 RPL29 RPL27A RPS28 MPZL2 RPL36A VIM PLTP ID1 DUSP1 KLF10 CYP1A1 ANGPT1 RPL13A ZNF503 RPL7A ID3 FABP5 NFKBIA TIMP1 FILIP1L IMPDH2 KDR BEX1 NPM1 RPS2 NRP2 HES1 RPS15A HNRNPA1 KAT7 VWF ZNF521 RPS10 RPL13 QPRT RPL23A HSD17B11 RPLP0 ZFP36 RPL10A CDH13 RPS4Y1 RPL31 RPL27 RPL10 ID2 HMGA1 RPLP2 RPL35A PCDH17 CRABP2 MT2A LPL ST13 ARRB2 LAPTM5 RPL22 PABPC1 RPL34 S100A10 RPS27 RPS3A HEBP1 RACK1 RPL38 RPL11 TMEM88 CDV3 RPS9 C1QTNF4 RPL19 TESC BNIP3 FN1 LTA4H RPS17 FLRT2 RPSA PRR13 RPL23 RPL32 KLF2 EEF1B2 PPP1R15A SUPT4H1 ADD3 RPL24 CCNB1IP1 RPL18 RPL18A ENO1 FCGR2B RPS25 RPL21 RPL17 IL6ST PIM3 RPS5 RPS4X RPL15 RPS14 HSD17B4 EMP3 RPS12 LYZ TSHZ2 LRP5 MAF RPLP1 SNX3 RPL9 NACA RPL36 PRTG RPS3 RPL37A P4HB SPRY2 SH3BGRL3 EIF3E KDM7A HMBOX1 MIS18BP1 CCDC68 RPL26

Column: 41556_2024_1403_MOESM3_ESM.xlsx-Suppl_Table_9-Unnamed_8
Genes (538): TTC28 GSTP1 PLAGL1 HSPG2 CHCHD2 FOXN3 FRMD4B FBN2 BCL6B RASSF8 UTRN CAP1 EFNA1 LIFR MMP9 DCHS1 SETBP1 EOGT SASH1 CAVIN1 COL5A2 ZFYVE16 TPM4 RSBN1L ANK3 TM7SF3 SORD ZNF638 YWHAZ FAM13C ACTB MCUB TOP2B LAMB1 SMARCA1 FOXC2 TCEAL9 COX7B AZIN1 ZEB2 COL4A1 PTPN12 FBLIM1 ARID4B BEX2 LAMA5 MARCKS WWTR1 NRARP TUBB2B HNRNPL MYH9 L3MBTL3 ITM2B BST2 CCDC88C NIPSNAP2 XRCC6 TES PLXDC2 KTN1 AMD1 ZNF326 UBA6 H2AJ APP PPM1F FNBP1 HOXA9 PRRC2C COX6C UBE2J1 KIDINS220 CSGALNACT1 ADM GBP4 SEC23A KAT6B COL18A1 TRIM24 RBM25 NAXE NID1 TUBA1B NOVA1 YME1L1 MT-CO2 PCYOX1 PLEKHO1 SLC2A3 PTK2 ST6GAL1 RHOC SULF1 PRCP STMN1 ARHGEF17 AP2A2 LMO2 MARCKSL1 NREP MAP4K4 CTNNA1 KCNK17 BEX3 DIPK1B GIMAP4 TCF7L2 CDH2 NPR3 MAGI1 NAALAD2 CASP6 AFG3L2 CLEC14A ERBIN ERG28 CA8 FLT4 MT-CYB FSBP VGLL4 LIMCH1 ZNF518A SHTN1 ARF1 RNF144A MPRIP RDX KLHL4 LEPROTL1 PLVAP REEP3 ATF7IP PPP1R13B EPN2 ARGLU1 CDC42EP3 BRD2 TMSB4X ARRDC3 IGDCC3 TJP2 H1-0 MTUS1 RALB LRIG3 ANXA5 CFL1 MYH10 CLDN5 MPZL1 KLC1 RAD21 CD9 SYNE2 SLC45A4 RASGRP3 DNMT3A TNFSF10 HNRNPA2B1 EFNB2 GNB1 RGS16 CHD7 B3GNT2 SEC14L1 SEMA3G CSRP1 GOLGA4 HNRNPH1 MT-ATP6 AFAP1L1 FAM107B CARTPT MMP16 SLC38A1 MTRF1L MCAM RHOJ ATP2A2 ABRACL NKTR RGS6 IRF2BP2 PALM2AKAP2 TIA1 CACHD1 DST OCIAD2 SCARF1 NEO1 IGF2R PRDX2 ZNF714 HES4 MECOM EVL RNASE1 PRDX1 ELOVL6 PAPSS1 TTC3 CALM1 HIPK2 EMCN KNOP1 FLT1 CCDC88A LAPTM4B SERPING1 SLF2 HECTD1 SOX4 CTSD PDLIM1 MTF2 SCG5 DDX52 MSMO1 CDH5 CGNL1 ZNF431 GJA5 S100A16 SDCBP IGFBP4 FUBP1 DSG2 ECE1 FADS2 C2CD2 NCOA7 TFPI SPTBN1 NUCKS1 MMRN2 NFIA RABGAP1 SREK1 PLPP3 DPYSL2 PDXK GFOD1 MTHFD2L GJA1 DSP ERG DYNC1H1 PTTG1 GIMAP8 MBTPS1 HMGB2 PBX2 HLA-E EIF5 ARHGEF7 LYPLA2 EGFL7 CTBP2 KLF12 EMC10 NNAT BDP1 NOTCH1 MAGED2 RGL1 TUT4 FJX1 SH3BP5 UBXN4 AGRN TMEM204 TRA2A SOX5 COMMD2 DYNLT5 MEIS1 SELENOW CYP51A1 GNAQ HMGA2 GNAS PDIA3 TMEM100 PRSS23 CD24 PRXL2A GCNT2 PLAG1 FGFR1 VKORC1L1 TMEFF1 ROCK1 HSPA5 PHIP BACE2 EHD4 PLEKHG1 BAALC PTMA HAPLN1 ARHGAP29 TUBA1A IGF1R TMEM132A LPAR6 GIMAP1 BICD1 MEIS2 THY1 ME3 CTTNBP2 SRSF7 F2R TNFRSF1B MGST3 CEP68 B2M BCAM ITGA5 USP9Y SPARC DOCK9 RBMS3 C1RL FSCN1 SORBS3 GTF2I HACD3 CD46 SERINC5 EFCAB14 PSMD1 PLXND1 MT-ND3 AKAP9 SYTL2 SIPA1L2 CFLAR AP1S2 HMGCR F11R C12orf57 HNRNPDL ABLIM1 PRKG1 ESAM FDX1 RTN4 HAPLN3 PROS1 MYO1E TGFBR3 AAK1 NDUFC1 ADGRF5 ACLY CD109 KIT HNRNPR MYL12A HNRNPH3 RBP1 RESF1 CKAP4 ABHD17A YAP1 PLK2 CORO1C FLI1 PKN2 OAZ2 PLCG2 ARHGEF12 PSAP FSTL1 YJU2B CD47 HNRNPU SOX11 SINHCAF HDAC2 DMAC1 LDB2 ATP1B3 LPIN2 PRRC2B NES FCGRT S100A11 SIPA1L1 SMS LOXL2 NAA38 SETD2 MT-ND1 TSPAN7 HMGB1 ANTXR2 PPP1CB PDS5A NFIB COL4A2 MAP1B IFI16 TMCC3 SSBP2 DICER1 YWHAH ADAM10 GATA3 CNN3 PTTG1IP JPH1 NOTCH4 PDS5B SC5D LIMS1 POLR2L APLP2 CD164 CRIM1 PTP4A3 FZD6 SLC39A10 PHACTR2 HOXA10 UBAP2 TJP1 NLGN4Y KDM5B PPP1CA SRGAP2 MT-ND5 CD276 C6orf62 FYN SENP6 KANSL1 H2AZ1 GSN PXDN ADAMTS1 FNDC3A MYO6 VAMP5 MRI1 JMJD1C ATP5F1E TCF12 SETD5 PLOD1 GALNT18 EID1 ACTG1 SSNA1 RAB6A LGALS1 NSD3 PUS7 SNRK SPIN4 DEPP1 MYCT1 ZNF217 KIF1B SLC16A1 NRP1 IDH1 PTMS CTNND1 MT-CO1 UNC5B AHNAK MYDGF MYO10 NUDT3 MT-ND4L NDUFA3 P3H1 DLL4 LAMP1 H2AZ2 TMA7 CD34 HMGB3 ITM2C MEF2C DEPTOR MT-CO3 PHGDH PIAS1 PAPOLA SOX17 MMRN1 KIF5B TMSB10 CTDSPL POLR2A NDUFS7 GJA4 NICOL1 TUBB FARP1 MPDZ EXTL3 LYPD6B TIE1 SMARCA5 CYYR1 AKAP13 FBXO21 MT-ND4 POMP HEY2 USP22 BIRC5 CD99 WNK1 DYSF PREX2 ACSM3 LAMC1 ADGRL4 LTBP4 IGF2 MARK3 MT-ND6 SERPINH1 SOX6 COL6A2 VPS13C NDUFB2 MEX3B TSPAN13 DCLK2 SERPINB6

Column: 41556_2024_1403_MOESM3_ESM.xlsx-Suppl_Table_10-Unnamed_1
Genes (553): RUNX1T1 PTPRB TPT1 RPL38 TAF1D EIF1B KLF4 SCX PCMTD1 MARCKS SPTAN1 NR4A1 ZNF138 SERINC3 ALKBH7 YAP1 FSCN1 EIF4A1 ESD KDELR1 SERTAD1 ZNF91 IL6ST HMBOX1 FTL ELP4 SHC1 OXA1L RAPGEF5 ERGIC3 MRPL30 NUDT14 DDIT4 PERP GOLGB1 PRICKLE1 DLC1 IFI16 ERVK3-1 ADCY4 CAMLG MBNL2 ARHGAP29 ARHGAP28 RPS6KA2 NRP1 RPL24 MAP2K2 TACC1 TLE1 KRT8 SASH1 UBE2H NPM1 CREB3 NSA2 KLF10 TMEM101 TIMP3 ZFTRAF1 PMP22 MXI1 OGT UBE2R2 ARLN EMP3 PLK2 BAZ2B ETS2 INTU SOX7 IGLON5 CLDN5 ZKSCAN1 PLAAT3 ZFAND5 YPEL5 PRCP CDH5 VAMP5 RIPOR1 CAMSAP2 ANXA2 COL5A1 ST13 CMTM3 DUSP3 CDC16 IFT20 MMRN2 LPP SMIM26 DYNC2I1 PARVA RBP1 F2RL2 SCN9A HLA-E JCAD EPN2 NMRK1 CLEC2D ICAM2 CALD1 SMAGP PPP2R1A TOMM20 S100A10 S100A6 RALGAPA2 PRSS23 LEPR ITM2C VAT1 PCDH17 KDR RPL23 HIGD2A TSC22D1 SAT2 TSPAN7 CCND2 CDV3 VEGFA OSTC ATP6V1G1 MAFB PRTG MXD4 COPB1 SESN3 DDX5 BTG1 EFNA1 XRN2 EIF3H ARL2BP OST4 F11R KRABD5 FYN ZCCHC24 HSP90AB1 RPL9 SLC2A3 TET1 PLIN2 RPS29 ABHD17A CRACR2B RPS28 BMPR2 TOP1MT ZNF503 RPS27 FAM89A TIE1 HSPB1 GABARAP AFMID C12orf76 PDE4B DAAM1 DDHD1 EGR3 TGFBR2 ZNF580 RAC1 RPL31 DOCK6 PECAM1 LIFR NR2F2 UQCRB RPS8 TTC17 DYNC2H1 BLCAP EIF3E SH3PXD2A METAP2 NRP2 SEC24A PLTP PCDHB2 MAST4 SPATA7 EIF3F ATF7IP PHGDH TPRKB EIF2S2 SETX SHC2 CYP1A1 ADGRL4 TMEM106B IFI27L2 NACA PIM3 BTF3 TAX1BP1 PDLIM2 RNF214 PRRX2 PCBP2 GNG11 EIF2A CAST NPC2 MAF RAB13 LDB2 ATP5MC2 BRK1 EIF3G SLC38A2 CSRNP1 FILIP1L SNX3 CCNL1 MRPL10 BOD1L1 EEF2 TMEM18 GDPD5 RASIP1 CMBL MRC1 SYNGR2 ASAP1 SFRP1 FOS SMIM20 TP53I3 TSPAN6 EIF1 APOLD1 RALB SUMF2 SENP7 A1BG CALCRL BNIP3L MCL1 APOE PABPC1 FBXL20 BLTP1 KRCC1 PREX2 HIF3A FYTTD1 CCNY TSPAN18 BGN SCARB2 ZNF292 AUTS2 SUPT3H RBMS1 PBX1 RHOJ CIRBP EFNB2 NINJ1 ID2 SLC2A1 USO1 CD40 KLF2 PFDN4 DNAJC4 ETS1 DDX3X EIF3D NOP53 UBE2E3 PLCG2 RPL35A RPL17 SPOCK3 SH3GLB1 TMEM123 PGLS RAB4A LTA4H APOC1 MYO6 AFDN MEF2C MMP2 TSHZ2 EGR1 BAALC PKIG SLC25A6 RNASEK SEC31A C9orf85 RPL36A PFDN5 KAT7 SOX5 SQSTM1 SSR4 RBM43 TMEM258 DARS1 WSB1 ZNF84 GYPC CRABP2 SALL4 DUSP1 PCMTD2 CHD9 FNDC3B CHURC1 NOB1 QKI RPL10 TANC2 SMAD7 NHERF2 ZFYVE16 ABCA1 MPG RYBP DPH5 HSD17B11 NDUFA10 EIF4A2 FLRT2 TIAM1 COL6A2 PSAP CFAP68 COMMD6 ID3 SKIL CCNB1IP1 SRGAP1 EIF4G3 ATP6V0A1 TCF25 RHOB ATF4 ARGLU1 ABRAXAS1 RPS25 MYG1 ADD3 ATRX PLXND1 TCEAL8 MYL6B WLS JAGN1 FOSB ZFP36 ZFHX3 TMEM219 ARB2A SOCS3 AP2A1 PPP1R18 POLR1D SYF2 TIMM13 ACTG1 ARL5B BCAT1 TMEM88 RPL34 LPL EIF4B RPL5 S1PR1 INSYN2B SMARCA1 WDR83OS NPDC1 TNRC6A ZNF532 AP1S2 ETV3 ADAM10 SLC7A7 COLEC12 IGBP1 KDM7A BSG IER2 CD93 LIMCH1 SLC35D2 NECTIN2 COL5A2 GRN LPAR6 PTEN PXN SEMA6A TM9SF3 GLG1 IFTAP HEY1 ZNF581 RSL24D1 RMP64 SHE LIX1L STRAP ZNF706 MEIS2 WWTR1 ARIH1 CXCL5 TOMM7 ATXN7L3B KLHL24 RPS4Y1 TNFRSF10D POLR3D ELK3 EFCAB14 F2R VIM ZBTB20 ACVRL1 TCEAL9 MACF1 CCDC85B SMTN ICAM1 AFAP1L1 PCDH10 IGFBP4 N4BP2L2 FN1 EDIL3 UBXN1 PLXDC2 FLT1 ZFAND1 NRIP1 NCKAP1 CAV1 ICA1 BORCS7 ZFR S100A16 FBLIM1 GRINA SPATS2L TMC6 ARMCX6 RAMP2 APEX1 CALCOCO2 CSNK1D RNASE1 GJA4 LIMD2 UBE2V1 HEBP1 FDX1 BCAR3 MRPL45 GDI2 BST2 METTL9 GTF2F1 CSNK2A2 PEAK1 COL6A1 JUNB PXDN FMNL2 SCG5 BRI3 NT5E RABAC1 HSPG2 PROCR TFPI FXR1 STAB1 BNIP3 HES1 SPAG9 RALA HOMER3 YES1 EPB41L2 EIF3M PMPCB TIMM9 SLC25A13 COL1A2 GARRE1 SLFN5 YPEL3 TUG1 BEX1 CSTB FBXO17 RNF7 VWF JAM3 CPXM1 MFNG ALG13 FGF11 SLC44A1 IL32 TEK ZFP36L1 RPL29 RBMS2 JAG2 FAM162A AP2A2 CRTAP JAG1 WASHC4 RBIS CCNI SHANK3 KHDRBS3 KANK3 RBPMS MKNK2 CDH13 SLC7A8 STAT6 SNRK CREBRF SPTBN1 ID1 GNPDA1 JUN PNRC1 TGM2 CCNG1 ZNF521 RPL6 TMEM256 TXNL1 DNAJB14 TGFBR3 SLC50A1

Column: 41556_2024_1403_MOESM3_ESM.xlsx-Suppl_Table_10-Unnamed_8
Genes (889): HNRNPAB ETV6 H4C9 LSM3 NUP62 SLC39A3 H3C7 TOMM6 CCDC88A MAD2L1 CIP2A RBM25 PRC1 SH3BGRL HOXB2 RNPS1 PGRMC1 HIGD1A NKG7 PFN1 TPM2 DBI PIH1D1 DTL RPN1 ATP1B3 PA2G4 H2AZ1 CENPU TNFAIP8 MIS18BP1 BARD1 PDS5A COX7A2 TUBA4A ELOVL6 NPR3 NCOR1 ADI1 ZC3H18 GATA2 TCOF1 SRSF1 PSMC3 NCOA7 USP1 VRK1 DDX39B GEN1 RAB5IF COX6C SGO2 RMI2 CALM3 CENPN NDUFA13 CCNB2 HSPH1 TAGLN2 EBP CDCA4 POLD1 H1-5 DCTPP1 XPO1 CKAP2 RRM1 NDUFAF8 GTSE1 UBE2N TM7SF3 CKS2 NT5DC2 DLK1 CENPF PRPF40A STAG2 UBB RFC3 MALSU1 DAXX DDX46 SHMT1 CYTL1 ITGA2B POLE2 LCP1 ATP5MJ BUB1 B3GNT2 MT-ATP8 TXN MAGOHB RNASEH2B H3C8 NDUFB1 FKBP3 COX5A SPN CKS1B CD164 TOPBP1 HMGN5 NOP56 POLR2J DNMT1 NEDD8 TFDP2 EIF5A MT2A RFLNB PRDX2 SPRY1 ELOC TEX30 WDHD1 PARK7 RAB27B TUBA1C STMN1 CENPV CLEC11A PAICS CTSH KIF18A SNRPA SYCE1L CHRAC1 FIGNL1 NUDT15 RAN POLR3K RALY SMC1A HMGA2 CAPZA1 PSMC3IP TSLIG3B HNRNPF PTMA AMD1 SRSF3 IQGAP2 FANCA THRAP3 ACLY RAB32 PNN ELF1 MSMO1 GLRX5 TPR PGAM1 RUVBL1 EZH2 SLC1A5 PSMD7 MS4A3 KIFC1 NUDT5 SNRPD1 TMPO SNRPF SKA2 MT-CO2 RSRC2 ANAPC15 SLC38A1 H1-2 MT-CO1 SDF2L1 NDUFB2 MTHFD1 KNTC1 AKIRIN1 MZT2A H2AC19 NEK2 HES4 SNRPB SMC3 EXOSC8 GCAT TUBB PNKD MND1 CBX5 PTGES3 LSM4 PAK1IP1 BIRC5 POLR2A HNRNPM ERG28 HMGCR CHCHD2 HOXB9 H2AC11 RFWD3 NDUFB3 NUCKS1 MZT1 NNMT MNS1 NCAPD2 CYCS UQCRC1 HMGCS1 BANF1 CYB5B ILF3 MCM3 TMEM106C DEK CALR UBE2C ENY2 H4C3 BAX LMNB1 PPP1R7 LAMTOR2 NDUFS7 PRIM1 CHRNA5 GTF3A ASPM CDC20 IPO5 HNRNPR SACK1D AIF1 RUVBL2 ANP32A BRCA2 CKB DDX39A JAML NSD2 RBM17 NET1 RRM2 DDX21 MYC KPNB1 SETD2 MIS18A HMMR RAD21 SAE1 HSP90B1 SELENOF CARTPT CLN6 SSNA1 COX8A HAT1 HMGB2 ARL6IP1 CSRP1 MYBL2 SH3BGRL3 CDCA2 HNRNPA3 LDLR MACROH2A1 GSTP1 MGST2 PPA1 CEP128 DEPDC1 KNOP1 ACOT7 SNRPG MCM5 NUP155 TPM3 ATP5MF NUP50 U2SURP KIF15 NDUFA6 H2AC15 TPGS2 HMGA1 STING1 PSMA3 PSMC4 IMMT TMSB4X RTKN2 KIF11 RSBN1L CKAP2L LST1 POMP MT-CYB HACD3 CAP1 FABP5 BRIP1 BUB1B PSMD14 SIVA1 FANCG CDK4 TOMM40 SRRM1 NDUFS6 HDGF JTB RRP36 CIT UBE2T H2AC21 LSM5 HAUS1 CELF2 VDAC3 RAD51AP1 CEBPZ MRPS34 PFDN2 YBX1 ATP5MC1 POLR2L DYNLL1 HSPA5 TPI1 BCL2L12 KIF2C CCDC167 PPIA IFITM2 SHCBP1 CBX1 FEN1 FANCI ITGAE HNRNPDL HMGN2 NUF2 NAA38 MRPL16 MSH6 PARP1 UQCRQ PSMB3 MT-ND3 PDLIM1 PABPN1 CLSPN PHPT1 PET100 GMNN RIF1 TYMS CTNNAL1 CASP8AP2 RFC2 GINS4 MRPL12 ARPC1B POLA2 B2M NAE1 ZWINT MAT2A MRPL18 NDUFS5 PLEKHO1 CEBPB HSBP1 LSM7 TXNRD1 PIMREG DSCC1 MDH2 CDC25A C1QBP PDS5B C21orf58 ARL6IP6 CDH2 PPM1G ST8SIA6 AURKA TALDO1 DEPDC1B PSMD8 JPT1 GMFG PIN1 GGH SYNE2 SRSF10 TRA2B ATP5MC3 GMPS HSP90AA1 PEBP1 IWS1 CENPE POLE RPN2 TUBG1 NDUFS8 SRM ATP5PO SUGP2 CDC45 PNP TXNL4A CCNF ALDH7A1 PDIA6 SSB ARPC5 MCM8 TUBA1B XRCC5 STK17B PRPF4 BUB3 MCM4 YEATS4 ZFP36L2 NDC80 TMEM160 SLIRP YWHAQ MASTL HNRNPL KIF22 SREK1 PTTG1 ATF7IP2 MT-ND4 TIMM10 PGP PARPBP PDIA3 NDUFA11 PAPSS1 CHPT1 PKM CENPQ NCAPD3 TROAP VAMP8 CTPS1 EIF4EBP1 TPX2 EIF1AX RABL6 FUS DCXR PRDX1 CENPH BOLA3 PCLAF GINS1 TMEM97 CTCF ACTR2 UHRF1 CLDN10 SLC25A11 UBE2S CACYBP RAD51 FKBP5 FDPS H2AC17 MRPL11 MCM2 INSIG1 FDFT1 LMNB2 PRDX4 RPS26 PSMA7 CORO1A UQCRFS1 RBBP4 SLC25A24 RCC2 MT-ATP6 KIF23 CSF3R AIFM1 NUSAP1 RFC5 NME4 BCAP31 CENPA PKMYT1 ZNF326 POP7 COPS3 CALU DLGAP5 PLEK DHCR7 MT-ND4L MGST1 PLAC8 RAC2 DHFR HMGB1 NDUFB6 PHF19 SMARCA5 DBF4 POLD3 MKI67 MBP MT-ND5 UCHL5 TFDP1 SPAG5 SMC4 XRCC6 FAM174C HPRT1 BAZ1B NUP88 TUBB6 TLNRD1 PCNA HAUS6 PUF60 POLQ RNF168 SRSF7 RBX1 SPC24 SLC25A1 KPNA2 LIG1 PPIF XRCC2 MMS22L CDT1 SKA1 MCM10 MZT2B KIF20B SNRPE TMSB4Y MORF4L2 ZBTB16 PRELID1 RACGAP1 CFL1 PSMG1 GART LAGE3 PHIP FBL H3C4 BRCA1 NCAPH2 FBXO5 KCNK17 GNL2 H2AC12 PLK4 YWHAB CDCA7L TRIM59 TOP2A CDC123 DUT NUDC TUBB4B COA4 PDIA4 CCDC150 AURKAIP1 H1-3 IKZF1 SNRNP40 MRPS6 MCM7 TUFM KIF20A HJURP CHAF1A TMA7 NUDT1 CHEK1 CKAP5 BRIX1 SC5D CENPW UQCR10 H2AX POLE3 KIF14 COL4A2 CDC25C ANGPT1 HMGXB4 NUP58 RTF1 SRRT STIP1 FANCD2 UQCC3 HNRNPA2B1 H4C4 MESD ENSA HMGB3 EXOSC9 SNRPC TOMM5 SRRM2 CEP78 SPDL1 MTHFD2 RHEB EEF1B2 KIF4A TMEM164 ANLN SRPK1 CYRIB NUDT8 UBAC1 TRIP13 WAS H2AZ2 SPCS2 SVIP TRIAP1 MT-ND2 CPAP COA6 SNRPA1 PLK1 NCAPG DOCK2 FBLN1 CCDC14 SASS6 NCAPH NPM3 STIL FADS1 ATP6V0B NASP HINT1 CCDC18 HSPD1 CDK6 ACIN1 NME1 GFI1 TXNDC17 ASF1B CDK5RAP2 MLEC H2AC14 RFC4 E2F7 CCNA2 ANP32E PPIH MSH2 INCENP ATAD2 NAP1L4 SLBP MYB ERH RPL39L ALYREF TMEM109 RNASEH2C PPIG CENPK ARHGDIB H2AC6 GLO1 H3C2 HELLS WEE1 PRR14L CHEK2 CCNB1 CALM2 BRD7 RANBP1 SRSF9 BZW1 PPP1R14B COX20 ZGRF1 SERPINB6 RASGRP2 SNRPD3 ANAPC11 SPI1 AZIN1 NES FANCB TK1 CEP55 SRP9 DHCR24 MIF CDC6 C12orf75 TBCB CSRP2 SUPT16H ECT2 SKA3 CYP51A1 CENPM PRR11 GINS2 KLHL23 POLA1 CMSS1 MINDY2 NHP2 FKBP4 YWHAG TMEM141 ARHGEF6 DSN1 ATP5IF1 CCT5 SMAD2 BID ANP32B SRSF2 NOP58 H2BC18 CDCA8 PUM3 RPA2 IGFBP2 PEG10 ECI1 ACTR3 RPL22L1 TACC3 TNFSF10 DTYMK MRPL13 TMSB15A HNRNPH3 SSRP1 DAZAP1 EMD ZNF714 SLC43A3 H1-4 DYNC2I2 H2AC20 OBI1 PDE7A IFT25 NHERF1 TMEM100 CENPS ZNF93 TTLL5 UFD1 MT-CO3 MAZ COMMD4 HNRNPC LYN EIF5B TXNDC12 SAP30 SNU13 H1-10 PPP1CA RPA3 MYCBP CSE1L SMC2 TCP1 SNRPD2 MRPL17 SRSF4 SNRNP25 AURKB MELK PFKP HNRNPD AKR1B1 H2BC9 CCND3 CEP152 BLOC1S1 ORC6 CDCA3 ACTB PSMD1 COX17 CD34 BLM BCLAF1 H4C5 DKC1 IDI1 RAB8A NFKBIZ NAA50 G3BP1 CDCA5 TECR DIAPH3 SMS SGO1 DNAJC9 CDK1 MT-ND1 NUCLEOLIN MDH1 LBR MVD CD47 H2AC16 S100A4 DCAF13 H4C8 MTCH2 RAD18 KNL1 PDCD5 CDKN3 MRPL51 LUC7L2 UBE2M PSIP1 ATAD5 CHCHD7 SPC25 COX7B UBAP2L HSPE1 POC1A ESCO2 INPP5F DNA2 CGAS LAMTOR5 IDH2 TTK PBK NUP98 ELP5 RPA1 TMED8 GBP4 UBL5 PNRC2 PDE8B CDCA7 NUP107 IQGAP1 CMC2 XBP1 SUB1 IFITM1 ACYP1 SEM1 SF3A3 PRKDC FOXM1 SQLE HNRNPU IMMP1L NCAPG2 TTF2 ARHGAP11A RFC1 KNSTRN TIMELESS EEF1E1 ACAT2
